Source: Rummagene, which extracts columns of genes from supplementary tables. Genes are given as human symbols even where the study used another organism, and not in the table's order.

Genes (10): CASP1, STAT1, HMOX1, JUN, TLR3, SNCA, STAT6, CD274, EPHA2, FN1
Column: v1.xml-Table_1-Gene

Paper: PMC13806732
